Paper: PMC5791351
Source: Rummagene, which extracts columns of genes from supplementary tables. Genes are given as human symbols even where the study used another organism, and not in the table's order.

Column: 12943_2018_767_MOESM2_ESM.docx-0-Gene
Caption: RNA sample preparation Kit using manufacturer’s recommended protocols and the previously published articles mirBase [**2**]  Primers sequence. (DOCX 13 kb)
Genes (9): BTG1, ATF3, FAS, UPP1, NFKBIA, TP53INP1, GAPDH, MXD1, DUSP5

Column: 12943_2018_767_MOESM10_ESM.docx-0-Gene
Caption: death and survival, cell cycle, DNA replication and repair or cell-cell communication (Additional file **10**)  The function of piR-1245 targets and their expression in CRC. (DOCX 17 kb)
Genes (9): MXD1, SESN2, FAS, NFKBIA, TP53INP1, UPP1, ATF3, DUSP5, BTG1
